Paper: PMC11107290
Source: Rummagene, which extracts columns of genes from supplementary tables. Genes are given as human symbols even where the study used another organism, and not in the table's order.

Column: fcvm-11-1332530.nxml-Table_2-Gene
Genes (5): TMEM18, RANBP3, FTO, PGPEP1, BDNF
